Paper: PMC4344367
Source: Rummagene, which extracts columns of genes from supplementary tables. Genes are given as human symbols even where the study used another organism, and not in the table's order.

Column: v1.xml-Table_1-Locus
Genes (28): ABCA7, APOE, APP, BIN1, C9orf72, CASS4, CD2AP, CD33, CELF1, CLU, CR1, DSG2, EPHA1, FERMT2, HLA-DRB5, INPP5D, MEF2C, MS4A4A, MS4A6A, NME8, PICALM, PSEN1, PSEN2, PTK2B, SLC24A4, SORL1, TREM2, ZCWPW1

Column: v1.xml-Table_2-Locus
Genes (5): ABCA7, BIN1, HLA-DRB5, SLC24A4, SORL1
